Gene lists read by software from the paper's tables and supplementary files (Rummagene). Names were converted to human gene symbols, whatever the organism studied; row order is not kept.

Genes (133): NADSYN1, GLYATL1, TAT, CAD, ATP1B1, SLC39A8, GLS2, CA4, SIRT4, TALDO1, KYAT1, ATP1A4, SIRT7, ASNSD1, GLUD1, PPAT, MDH1, ASNS, SLC25A12, GAD2, FBLL1, OAT, PRODH, NOS2, ASL, AMDHD1, ANPEP, PDP1, NOS3, CTPS1, PHGDH, TNFRSF11B, PYCR2, SLC25A13, GLUL, DDAH1, ASRGL1, DDAH2, COX5A, SLC38A1, EIF4E, TGM7, GMPS, GCLC, PFAS, PCK1, PYCR3, ALDH5A1, NOXRED1, GLUD2, CTPS2, ADHFE1, ARG1, NIT2, NDUFB10, GFPT1, FPGS, NR1H4, MAPK14, ATP1B4, GAD1, UROC1, GATB, AADAT, TGM6, CA2, HEMK2, NOS1, CPS1, HAL, ALDH4A1, DGLUCY, ARG2, ATP2B4, TGM3, SLC7A11, FBL, SLC7A7, ATP1B3, MECP2, SLC9A3, COX16, MTHFS, AGMAT, FTCD, SLC25A10, GPT, RIMKLB, NDUFC2, ATP1B2, GGT1, F13A1, TGM1, ATP1A3, ALDH18A1, CLN3, GATC, NAGS, TGM4, PYCR1, NUCLEOLIN, GLYATL1B, SLC4A4, PCK2, LGSN, ATP1A2, GOT2, FAH, GFPT2, TGM5, SLC38A3, FXYD2, GOT1, TRMT112, OTC, ASS1, PRODH2, EPB42, DAO, RIMKLA, ARHGAP11B, ART4, ATCAY, CREBBP, COX10, QRSL1, CKM, AQP1, GLS, TGM2, PNPO, GCLM, ATP1A1
Column: Supplementary_Data2.xlsx-TableS1_Glutamine_metabolism_re-Table_SI_Glutamine_metabolism-related_genes

Genes (6): CD3D, TYROBP, RAMP2, EPCAM, IGFBP7, CD68
Column: Supplementary_Data4.xlsx-Sheet1-Unnamed_1

Genes (5): COL1A2, FCER1G, CDH1, CD79A, TIMP3
Column: Supplementary_Data4.xlsx-Sheet1-Unnamed_2

Genes (2057): PTPRG, POLR2I, NIPSNAP2, CPLANE1, S100A4, PPL, DSG2, FAM107B, NIBAN2, LCP1, CD86, CHI3L2, MCTP2, FNBP1L, ARG2, COA4, DUOXA1, TCIM, PDE4B, H2AZ1, BCL7C, ZC3HAV1, ETV1, CNPY3, COX7C, CD2, BUB3, YAP1, LIMCH1, ADAMTS9, SEC22B, RGS19, PXK, CHD1, TMEM208, FTH1, ZMYND11, PPP1R2, ENAH, BDH2, NET1, LRIG3, MYL6B, TMEM147, TOP1, TCEAL4, SLC43A3, PRR13, SLC25A29, TMEM14B, SMCHD1, RBPMS, SDC4, FNBP1, PFN1, LMO3, ATP2B1, LIPA, HERPUD1, MRPS26, ZFHX3, SNRPD2, BCAM, SKP1, RASA1, CYRIB, VEZT, SAMD3, RPS27A, SAMHD1, MMP24OS, SYAP1, RPL10, RPL4, WEE1, SSBP2, CD58, BSG, IL7R, RAB8A, NDUFAB1, PSMG1, PCSK7, SEPTIN9, ITM2A, RAB5IF, ARHGDIA, CDC50B, RBMS2, RPS16, TGFBI, ILF2, PAK2, ANXA4, ACAP1, CCL4L2, MDM2, BMP7, SPATA32, GNPTAB, RBPJ, NT5C2, SYTL3, MORF4L2, ATP1B3, GZMH, TAGAP, PLEK, PYCARD, COPRS, NAMPT, ATL2, SLC16A9, PDLIM1, CTNND1, MAP3K13, SRSF9, SLPI, MFGE8, KDM6B, INPP5D, FKBP1A, PCBD1, CALD1, SLC25A5, CLEC2D, SDC2, APLP2, SERINC2, ANXA1, SAMD12, GTF3A, PSMB9, PNP, TUBA1A, CMTM7, PLA2G12A, TMPO, ERGIC1, BAG5, CD44, FAM13A, TYROBP, CMTM4, FLNB, RPL21, SNRPN, LPAR6, ZMAT1, LGALS1, SMARCA1, ARPC1A, LEPROT, PLCG2, MYH9, TMED1, CD3D, ANKRD12, ATP11A, CLEC7A, SHROOM3, LTAP1, YBX1, ZFAND6, YWHAE, TSPO, SERPINA1, TOB1, ZNF770, PLCB4, CYCS, OPTN, CHMP2A, ARL3, ARPC2, PER3, HNRNPC, ISCA2, HMGN2, SELENOH, GABARAPL1, BAG1, LAMC1, CLTC, UQCRB, CD151, CD46, DDX1, ARL1, IRF1, SLC25A23, FLRT3, RCSD1, CCND1, TATDN1, RNF170, TRAK2, ATP13A3, ZC2HC1A, PHLDA3, RAD23B, SUMO2, GIMAP1, KDM5B, PTPN7, CD9, NABP1, MSRB2, TMEM9, PECAM1, DUSP2, NUDT8, WIPF1, WASL, SWI5, TLE5, PDIA4, EMP1, HNRNPA1, GZMB, AKNA, IFT38, PPP2R3C, KLK10, CCDC80, ZFYVE21, GPX3, CXCL2, PBX3, NOP10, FKBP2, SELENOW, IL2RB, RAB27A, CROT, GNLY, ACAA2, TUSC3, CMYA5, UBE2D3, APP, TPMT, FMNL1, GABPB1, DPP4, PTPN22, MYO6, HSP90AB1, PRSS8, RPLP1, MRPS25, MRPL14, POLD4, RASSF4, FBL, FNDC3A, TSPYL2, DCBLD2, MARCKS, NFIB, ASS1, REL, CAND1, RRAS, SPATS2L, PTTG1, NR1D2, INTU, RNASET2, LSR, CALM1, SRGN, RPL28, ASAP2, IGSF6, GGCT, ATP2A2, GNAS, ARHGEF1, DYNC1H1, KLRB1, CDK4, CIRBP, BCL7A, SIT1, RALBP1, NDUFB11, YIF1A, LY86, NDUFS8, EPSTI1, CD247, CRIP2, PSD3, RPS25, SMIM19, ALDH7A1, RCN1, NEDD4L, PRKCI, TM9SF3, RESF1, SPARCL1, ADGRG1, MAPK1IP1L, MRPS23, RPS15, ABHD17A, NUMA1, MARVELD2, IVD, MRPL17, GMFG, NUPR1, S100A16, PARVG, SORD, NBDY, RASA2, SRSF2, LCP2, RBFOX2, DBI, DPM3, LITAF, CDS1, WDR83OS, MT-ND5, FAM162A, RUNX3, RHOU, COMMD8, DBNL, SCAMP1, BANF1, CMTM8, PTPRS, LSP1, TMSB10, NT5E, TMA7, MT-ATP8, ARL6IP5, SVIP, SREBF1, HLA-DRA, DPY30, RILPL2, DDX21, CST7, DUOX2, TUBB4B, LEPROTL1, MYCBP2, RPS13, RUFY3, HACD1, ALCAM, H2AC6, TMEM263, PAG1, ZMAT3, TACSTD2, SPATS2, SEC31A, EEF1A1, JPT1, COPB2, CPQ, SLIT3, FXYD5, CYBRD1, CXCL14, SLC16A3, REEP3, POR, ID4, EFHC1, MRPL43, CXXC5, CHD4, MVB12A, VEGFC, PIK3CB, CAPZB, TMEM106B, LAMA5, APOC1, USO1, LUC7L3, TMEM243, KRT7, ALDH1A1, DGKZ, DUOX1, TSPAN4, RBBP8, MIS18BP1, ASAH1, BHLHE41, NFIX, P4HTM, PTRHD1, ANXA3, ST13, GINM1, CLEC2B, CALM2, TMED3, RRBP1, SLC25A4, MBTPS1, ANAPC13, MIF, TTC39C, PRXL2A, WWC2, PROS1, NDUFAF8, DPYSL2, ZSWIM7, SLC50A1, GPRC5C, DYNC1LI2, PTGR1, SIL1, SRGAP1, TM9SF2, ELOB, TMBIM4, GTF2H5, REEP5, HLA-DPA1, CHMP5, RNF166, ZCCHC12, RPL27, ARF4, HDGF, RIN2, NDUFB2, ITGA9, CAV2, BASP1, SNX22, PRSS23, PAXX, ROMO1, RPL39, AGPAT2, CERS6, SYCE1L, CD8A, CTNNB1, NDUFB7, NUCKS1, LGALS9, TMEM18, NAP1L1, TMEM43, MZT2B, CD27, HSD17B12, GBP4, TXNDC15, ATP13A4, WFDC2, CLDND1, TCEAL9, SPINT1, SCPEP1, AFAP1L2, AHCYL1, NXT1, CHST12, C1QA, PDIA3, CLDN7, BCAS2, BAX, ADAM9, SPI1, GOLGA8A, TSC22D3, OXR1, WDR6, IFRD1, IL1B, SEMA4D, STK17A, LAP3, IER5, HHEX, TM7SF3, ATF3, ECHS1, ETS1, MLF2, IL2RG, POLR2L, HYI, CD37, IQGAP2, SELL, CRABP2, CNOT6L, RNF146, RNF19A, RAC2, ARMCX2, LRRFIP1, PCSK2, MOB1A, LONP2, HIGD1A, TRIM22, EIF1, MRPL51, TAPBP, TRAF3IP3, RGS1, VAMP5, PLOD2, CTSZ, UQCR10, SLC67A1, CERT1, S100A6, PECR, RPL34, EGR1, TSEN34, APBB1IP, H1-0, SPCS1, NCKAP1, SEPTIN7, AGA, TMEM176B, ZRANB2, S100A14, COBLL1, PDE1A, CCL3L3, ECRG4, CLDN16, CXCL8, HACD3, CLN5, CYBC1, DUSP4, PDXDC1, DNMT1, MGAT4A, MARCKSL1, IL1R1, CTSW, MANF, SDCCAG8, NRIP1, KLF6, PIM1, TM4SF1, PDLIM4, DDRGK1, DDX39A, KRT19, SLC38A2, CD3G, EMC10, NBEAL1, PPP4R1, TPT1, NUDT14, ARID5A, COXFA4L3, SGK1, CLIC3, NBAS, USP54, CSK, RAB34, HEBP1, KCNJ16, NME3, CCL28, TRIP6, LMO7, CRYGN, BSPRY, CD59, PABPN1, NENF, ENDOD1, ECHDC2, CPE, PPCS, PLAU, LAPTM4B, RPS10, ATP1A1, JAK1, SH3BGRL3, LRRK2, ATP5F1E, PIM3, SYNE2, SLC5A3, RAB8B, TP53I3, TNFRSF4, NDUFB4, SLC25A3, APMAP, B2M, CHST2, TMEM50B, FCHO2, SPINT2, ZEB2, IP6K2, JADE1, SNX5, OGFRL1, ST14, C16orf89, RAB2A, NECTIN3, VASP, KIF5B, NARS1, CCDC47, ITGB2, TJP2, GPAA1, ARL13B, PFN2, ADI1, TM2D1, HMGN3, RPL24, ACADVL, PPP1CA, PRKCH, FOSL2, PEG10, CHPT1, SLC38A1, DNAJB4, BNIP3, ITGAV, EEF1B2, PRPF38B, GSTO2, ARFGEF1, ARMCX6, SPRY1, PABPC1, CD68, SRSF7, MAOA, CAMTA1, RABGAP1L, DOCK10, GXYLT2, CALHM6, APOBEC3G, STUB1, DDX5, CYLD, GNAI3, CEP70, IRF2, ATP1B1, MRPL20, SOD2, UBE2H, PPP2R5C, C1orf115, P4HA2, BNIP2, RYK, LCN12, ANXA6, SUN2, MRPS21, SPRING1, SPN, ITGB1, CD48, SLC25A37, OGFOD3, PHB1, MSR1, LIPG, MRPL40, HSD17B4, RPL35, ARF6, TIPARP, MYADM, DUSP1, PSMB5, PERP, CSF1R, CYSTM1, CETN2, RALGPS2, KRT8, CBX5, OLA1, YWHAH, RNF130, DAPL1, ENPP5, IKZF1, PTS, FERMT3, DUSP6, EIF3E, YIPF6, ARSD, ACTN4, RAP1B, AOPEP, DTX4, CAMK2N1, GZMM, HMGA2, GADD45B, NMB, IGF2BP2, FRMD4B, LRP4, LMNA, VCL, HIGD2A, LY96, PGAM1, WAS, DOK2, IFI16, RPS19, LARP1, CRIP1, RAB11FIP1, CYTH1, TKT, ENOSF1, UBE2D1, TCEA2, CMTM3, BEX4, GATAD1, LAMB3, CSRNP1, PAX8, CDC42SE1, CST3, CIAO2B, GLS, RPL41, PTPRF, HSBP1L1, RCN2, HLA-DRB1, PRDX1, AHI1, DSTN, GNG2, TBX3, CSNK1A1, SUB1, MT-CO3, CFL1, SOCS1, CHCHD5, DOCK2, SS18L2, TRIM2, YIPF2, LST1, MT1F, RPL13A, STARD10, RPL32, CTSS, PSME1, PDGFRL, PLPP5, POLR2G, SLC7A8, FAM229B, DCDC2, ARHGAP29, CST6, GPSM3, DHRS3, SGMS2, KCTD12, UBC, SLC4A7, VMP1, ITGA4, COPB1, GOLGA2, GAS6, LAT, CFH, TJP1, CDC50A, CD74, TRAT1, GLIPR1, TRIB1, KCNJ15, NR3C1, MSN, MRC1, CLDN3, TMBIM6, MT-ND3, CDH6, IVNS1ABP, FCGR2A, ATP6AP2, PPP1CC, ANK3, BAZ1A, NAV2, NDUFB9, CDC42SE2, PGRMC1, FGL2, GLRX, TBL1XR1, RGS10, CLDN4, TMEM87A, TSC22D4, NDUFB10, NTRK2, HCLS1, IGFBP5, IRF7, ZNF430, MYO1C, LSM6, HLA-DPB1, TSPAN6, ADK, ARL4D, C9orf78, PRDM1, ALDOA, FAM3C, MGAT4B, TNFRSF1B, MESD, CNPY2, IPO7, NKG7, EPS8, VPS13D, CMC1, LTBR, TRA2B, SH2D4A, TPD52L1, MS4A6A, FKBP5, FOXE1, UQCC5, DAD1, IGF2R, ECE1, SRSF3, HIPK2, RPS14, IFITM1, OCIAD1, CTNNAL1, SLC2A3, NFKBIZ, BAD, ESRP1, CES2, PTTG1IP, HLA-F, ODC1, PMAIP1, DDT, ABCD3, ROCK1, ZNF680, PAM, PEBP1, SAMSN1, RAB11B, MACROD1, GRAMD2B, DDIT4, CAVIN1, ALKBH7, CD109, MEF2C, PKM, ARL4A, ATRAID, TXNIP, PAIP1, GIMAP4, ZNF431, MT-ATP6, EGFR, ABCC3, MGP, AKAP9, CTSA, ARPC1B, CD47, SGMS1, RNASE6, SIAE, RECQL, PCBP1, BAZ2B, TMED10, SKIL, SMIM5, TEAD1, FUCA1, CHMP2B, MT-CO1, MYO9A, ARRDC3, ATG12, GZMA, ZFP36, S100A1, IDI1, TCERG1L, WDR86, PTK2, TUBA4A, CCDC186, GSTM3, C1orf162, PEMT, LPXN, EFR3A, NR4A1, DEGS1, TMEM59, HACD4, PPP2CB, ITFG1, MFSD1, CALU, MGAT4C, SIGIRR, SLC7A2, CERS2, CD63, VSTM4, KTN1, CPVL, TOR1AIP2, AIF1, RHOD, GTF2I, ERICH1, ICOS, CCN1, PLEK2, CFI, MCUB, FOXP1, VSIR, GOLGA4, GALE, BZW1, ATN1, CREM, XAF1, TSPAN3, ECI1, NIBAN1, PDCD4, EVI5, CAPN1, MAPK13, PRICKLE1, FGFR1OP2, PNRC1, CREG1, HEBP2, KRTCAP3, IFT57, AGRN, HPN, PCDH7, XPR1, VAMP2, LDLRAD4, IGF1R, PHLDA2, DYNC2I2, STOML2, TMEM41B, TLN1, RPL9, MRFAP1, NPEPPS, SKAP2, NELL2, TMEM134, C12orf75, CLIC1, JAML, EPB41L5, CXADR, DSP, DDAH2, BATF, SLIRP, A2M, TMEM179B, GAMT, QKI, TCF4, MX2, APOE, BCL2, HLA-DRB5, SNX25, SUPT4H1, ANKRD44, NFIC, SH3BGRL2, SAT1, STX12, RPL31, UBA52, BMAL1, SPAG16, MLEC, DEF6, RSU1, H3-3B, ALOX5AP, MPZL2, AREG, PDIA6, VASN, PLP2, BEX3, KLK11, ACVR1, IRF8, GRINA, PRCP, MT2A, DERA, CARD16, NOP53, VEZF1, GPRC5A, ALDH2, ZNF593, HOMER3, FGFRL1, RPL27A, FNDC1, PDLIM2, RBM47, PIM2, TSPAN14, ACTR2, ADGRF5, ELF3, LIPH, PCP4, RNPC3, MAGEF1, MT-ND4, IFNG, ARRB2, LMBRD1, CLU, SH2D2A, LYRM2, GLIPR2, LMAN1, LAIR1, CFD, FTL, COX14, PLSCR1, PPFIBP1, PPIC, RPS15A, PPP1R18, ERLIN2, MYH10, SLC39A7, HSPA8, YIPF3, DMKN, NECAP2, TACC1, MAL2, WARS1, IFI44L, LAMP2, MAP3K8, TCEA3, RIPOR2, LIMS1, HNRNPK, USP15, DAPK2, SYNE1, PARM1, BIN2, OCIAD2, RBMS3, MDK, COXFA4, PRDX5, ALDH3A2, TXNL1, FOSB, ZFP36L2, TCTN1, OSTF1, MAP2K1, TMED4, CLIP4, CD4, CLINT1, SCARB2, UGP2, RHBDD2, DRAP1, ZNF217, TRIR, PRKACB, NPM1, RCOR3, STAU1, RNF213, CCNG1, SP100, MED13, RAB31, OAZ1, KLRD1, PSME2, AP2S1, NASP, PTP4A1, URI1, RPLP0, RPS27, RAPGEF3, NAE1, TMEM98, LYAR, ABHD12, ARPC5, PLEKHO1, ST3GAL5, FOLR1, SELENBP1, LAT2, RPS20, CAPS, RPL13, PPT1, RAPH1, TSC22D1, ITGA2, EMP2, HNRNPM, CD69, RPS18, SPOCK1, PPP6R3, NR2F6, EPRS1, BOD1, EPCAM, CORO1A, KLF2, CDC27, TMED2, CNN3, UACA, SEC11A, MAGED1, IL32, CTSL, IL6ST, PTPRM, IKZF3, MT-ND4L, MTUS1, LSM8, YPEL5, ZSCAN18, GNAI2, ZFP36L1, SPART, ATP8A1, TMEM123, SMIM14, SAV1, ADPGK, ZNRF1, MYL4, LRBA, GPX8, RHOF, HMGN1, RHOBTB3, TAGLN2, TMEM109, BLVRB, CKB, MACF1, NAB2, PTPN13, TGFBR2, KLF5, USP18, STK4, CTSH, FBXO9, VOPP1, NINJ1, ACBD3, GPRIN3, ID1, KRTCAP2, TPP1, ISG20, SCARA3, LCN2, HSPB1, RPL23, DBP, ITGA3, C1QB, SPCS2, NDUFC2, TRIOBP, CCNB1IP1, SIPA1L2, CXCR4, SORT1, ARHGAP15, IDH1, CCNL1, SCOC, RAB25, RPLP2, RPN2, GLT8D1, MT-CO2, TM7SF2, PLAUR, HLA-A, NHERF1, ZNF714, HDDC2, RAB18, SLC17A5, LTB, PGK1, TENM1, CCL5, SASH1, KLF4, TIMP1, SOCS3, DYNC2LI1, CD81, AKT2, NFIA, PCSK1N, PTPRC, PARD6B, PIN4, CD52, ARPC4, ANXA2, CD7, ARL4C, SLC38A5, CDH1, PLD3, GRK2, ID2, MET, TNFSF13B, RPL18A, DDX17, OXNAD1, LAPTM5, IFI27L2, CYBA, AKAP1, DIO2, SH3YL1, DUSP5, TBC1D10C, EEF1D, MPG, SCD5, MRPS6, CRYBG3, KGD4, PARP14, MYO1F, BIN1, CAST, EIF4A1, TSHR, RPS3, IFI6, VDAC2, TMT1A, PPIB, SYPL1, CYTIP, HSP90B1, TMED7, S100A13, P4HB, FABP5, GNA11, HES1, NID2, PRRG4, SLC39A6, SERINC1, PPP1R21, FAM20A, PSMB10, LGALS3BP, GZMK, TSPAN1, PTPN6, KIAA1217, UBE2S, HECTD1, TCEAL3, RPS8, CD3E, PLPP3, ITGAE, TMEM245, RPL36A, MBNL1, SEC63, TMEM141, GIPC1, ASPH, PLAAT3, VEGFA, TAF10, GIMAP7, NDUFC1, MUC15, MYDGF, YBX3, PKP4, CYBB, PPA1, RASSF5, UNC50, SSR2, HGSNAT, CCND2, NPTN, PPP1R35, PDE8B, SVIL, ITSN2, VSIG2, TCTN3, EFEMP2, DNAJC21, RPL17, PDE4C, UBE2N, SPTAN1, CD53, BTG1, RGCC, ERBB2, DAZAP2, UBE2E3, DENND2B, LARP6, IER3IP1, MACROD2, RPL11, APH1A, VGLL4, MT1X, IFT88, HLA-DQA1, ATP5MC1, TNFAIP8, MANBAL, RPS27L, SH3KBP1, DOCK9, PPDPF, AGR2, PTGER4, MYL12A, GADD45A, AK1, ABLIM1, COL14A1, MCL1, PKN2, TPO, BST2, CCNI, TMC4, HDLBP, TAP1, PREX1, DUSP23, CTTN, CCND3, RPS23, CHID1, HM13, CD24, GJA1, MYL12B, MOCS2, FYB1, KLF9, PDE5A, GABARAPL2, AIG1, AK2, FCER1G, PLXNB2, RPL23A, PREPL, SLFN5, SRRM2, ACTG1, GDF15, IGFN1, SOX4, RPSA, TFF3, LTBP2, HLA-DMB, IGFBP6, IFIT1, JUP, TXNDC17, CFAP97, RPL38, RPS6KA2, PTMS, TTC3, SCNN1A, MYOF, ABI2, MRPL57, TPD52, CD96, FRMD3, SH3BP5, ELOVL5, PPP1R9A, FMNL2, ARHGAP9, RPS3A, GLCCI1, KIF22, CUTA, HLA-B, DCSTAMP, UBE2L6, CD84, PTBP3, TGFB1, STRADB, EML4, UQCRQ, TMEM14C, CHD9, CFLAR, C1QC, PRDX6, BIRC3, DAB2, CMC2, PPP1R15A, CCNH, ARPC3, NPC2, PTPRA, SEPTIN6, TWF2, SF3B6, FERMT2, TNFAIP3, FIS1, SRP9, MEF2A, GABRB2, GBP5, MNDA, SLC39A1, TSPAN31, SERGEF, BTN3A2, CD83, ARMCX3, SCCPDH, SULT1A1, GPX4, SELENOK, NCOR2, SEC61G, NR4A2, DST, CCDC167, IARS2, RORA, TSPAN13, PBX1, SLC48A1, HAVCR2, NRP2, KAT6B, HSBP1, AFDN, KLHDC2, PHF20, CFAP36, MALL, EBPL, CLPTM1L, SERPINB9, IER3, TPCN1, RPL6, CAP1, ARMC10, CNIH4, ITPRID2, HLA-DQA2, ZNF331, CD8B, SMIM7, DENND2D, ADGRF1, LYSMD2, CDC42, AP1S2, CFAP68, PCYOX1, RPL36AL, APOBEC3C, CERS4, TMEM37, FBXO7, CALM3, CCDC88A, SMAP2, INHBB, HOPX, HINT1, PRDX4, GPR65, AP1S1, RHOG, HIBCH, CARD8, GRB2, RAB32, SLC20A2, SDC1, SLC12A8, CLSTN1, IGFBP4, PLS3, SDF2, PDZK1IP1, ARHGAP5, PARP8, NDFIP1, CKLF, ADISSP, HLA-E, RHEB, PJA2, BORCS7, ACO1, LAPTM4A, CORO1B, SEC62, GLRX5, SFTPB, H1-3, RIC3, SEC11C, LAIR2, CSTPP1, MAL, S100A11, RGL3, MS4A7, SLC35F5, SEC14L1, RARRES2, FCGR3A, EIF4EBP1, TESC, TNIK, SNRPB, TFG, PLAC8, HMGB2, HSD17B11, RASAL3, GOLM2, HOOK2, TPM3, NTPCR, SELPLG, RAP1A, PNKD, LBR, CD55, HSPA5, SH2D1A, DCK, CANX, MTCH1, RASGEF1B, RPS6, TNFRSF14, CD99, SAMD9L, FBP1, HSD17B6, TRIQK, CLDN1, SKAP1, VAPA, RPL26, STMN1, IL16, ACTR3, FOXN3, IFITM3, ARHGAP12, CCL4, SNX10, FZD6, CCN2, FN1, MCUR1, CASP4, ARHGDIB, ITGAL, RAB13, RPL37, ERRFI1, FOS, DUOXA2, FBXO21, TFDP2, TMEM125, CREB3L2, CAV1, CALR, ZHX1, ZFAND5, SLC22A31, LCK, EPS8L2, HCST, GALNT3, DDX3X, SLA, ECM1, SNX3, CTBP2, NCKAP1L, ERLEC1, KIAA1671, RPS2, KMT5A, FAM114A1, RRM2B, INPP5J, ZNF486, GFPT1, NICOL1, HLA-C, SNX1, SSR3, MYH14, TPM4, CITED1, ABHD14A, CCDC107, ARHGEF12, HLA-DMA, LRPAP1, ST3GAL1, ADGRE5, UPF3A, CAPZA1, PARP4, HCFC1R1, KIF9, CASP8, TRIP11, GALNT7, PSMA2, CTNNA1, SMAD5, CLTA, CRYAB, RPL19, PAWR, MXRA7, PURA, GNG12, LONRF2, DRAM2, RNF187, DDR1, CELF2, TANC1, DRC11, PIK3IP1, TWF1, UBE2M, GSTK1, MMAB, PLEKHA3, BRI3, NF1, AP1M2, PLPP2, PIP4K2A, SYNGR2, EPHX1, SMIM1, NKX2-1, TOMM20, TMEM54, S100A2, ITPR3, LYZ, DDAH1, EVL, SUN1, MTHFD2L, GOLGB1, PPP1R12A, MGST3, RPL7, STXBP6, RPS17, CHPF, MGST1, ST8SIA4, CASP1, ZYX, STK10, HLA-DQB1, CNTRL, FARP1, PRMT2, PHPT1, ABI3, LPCAT2, IQCK, TMEM238, RPS11, UBXN6, SCEL, BEND7, KCNJ2, SEPTIN10, DMD, HOOK1, EZR, SAMD4A, RPS19BP1, MORN2, MRPL3, SRSF10, RTN3, EMP3, CDKN1A, FBN1, ARHGAP45, GPR183, SELENOM, SSPN, AHCY, DNAJB1, SLC40A1, IFT22, GET1, ARHGAP36, CSRP1, ATP5IF1, MUC21, ISCU, TYMP, ENTPD1, FZD1, FAM133B, CDKN1B, EVI2A, SDCBP, GCLM, SLC44A1, RPL35A, MGAT1, RPS21, TNFRSF18, NCF1, SLC39A10, ARHGAP4, RERE, MAP9, SUDS3, ALG5, MAF, COTL1, RPN1, NRCAM, KMT2E, CCPG1, SCX, EPHA4, SLC26A4, ST6GAL2, MBIP, RXRG, ZNF91, PIGP, SBDS, KDELR3, EPN2, LTBP3, ICAM3, IGFBP7, CHLSN, PRDX2, KDELR2, GALNT12, SRP14, GLTP, RHOH, SQSTM1, PLEKHA5, NDUFA5, NDUFAF3, GBP3, IYD, LCA5, GBP2, F11R, CD14, HSD17B8, TSTD1, PRR15, ABRACL, TG, TMT1B, RAB4A, NAPSA, PHYHD1, PARP1, TNFRSF12A, LMO4, MXRA8, GOLGA8B, LAMP1, COX5B, RBMS1, BCAP29, GSTA4, RPL36, RNF144B, PALLD, LTBP4, TLE4, TRABD, PICALM, PLXDC2, DAP, TP53BP2, PLIN2, NDUFS5, FMR1, C19orf33, PGRMC2, LDOC1, CLIP1, DDIT3, EID1, SMS, ADIRF, H2AJ, JUNB, ZYG11B, DSC2, IDH2, TRAPPC1, RNF149, SLC26A7, METRN, SEPTIN1, CADM1, SMARCA4, GYPC, CTLA4, LRP2, STK17B, ALDH9A1, KDELR1, RPS7, LAMTOR4, METTL9, SLC34A2, SPARC, ZBED2, PHF3, ZDHHC2, LGALS3, MAP2, NEBL, DNAJC3, AMD1, ELF1, APEX1, H2AZ2, KRT18, OCLN, PON2, CAPN2, NDUFAF6, PNISR, NAA20, ATM, C1orf122, OTULINL, MUC1, PAIP2, CRB3, CTXN1, PATJ, CHI3L1, MAP3K5, BCL2A1, FCGR2B, PRDX3, RPS26, CD320, ARID5B, OBSL1, POLR3GL, QPCT, LIMD2, HNRNPA0, MSMO1, RPRD1A, TIMM13, MTHFD2, NOSIP, IMMP2L, ITK, IFNGR1, IFT43, SMYD3, IGBP1, HOOK3, EVI2B, GRN, PSMB8, NDUFV3, UBXN4, ACTB, AFF1, CAT, MAP3K1, TMSB4X, C5orf24, SAMD9, DOCK8, NFKBIA, PPP1R14C, TMEM205, PPP1R14B, IL10RA, KIF2A, RPS29, SCG5, NPNT, PRF1, TNFSF12, SH3BGRL, IFI44, GSTP1, RPL37A, NIPAL3, NT5C3B, ABHD11, TALDO1, IFITM2, CCL3, TIGIT, ORAI1, ETS2, MEGF9, COL8A1, SORBS2, MCFD2, PYHIN1, ATP6V1D, RGS2, GCSH, ARHGAP30, MBOAT2, B4GALT1, TNFSF10, CTSB, NQO1, SYNCRIP, GABARAP, TUBA1B, IGSF1, BEX2, PLXNB1
Column: Supplementary_Data5.xlsx-Table_S4-Table_SIV_Differentiall_expressed_genes_between_epithelial_cells_and_other_cell_types; Supplementary_Data5.xlsx-Table_S4-Unnamed_7

Genes (623): APOC1, GZMK, SEC62, FN1, COXFA4L3, FOS, MTUS1, GADD45B, RNF170, MUC1, MEF2C, PON2, PAIP2, EMP1, SYNE1, KMT5A, LRP2, FAM107B, TPD52L1, IGFBP6, FOXE1, CYCS, GZMM, SNX22, TYROBP, TGFBI, FLRT3, ZFP36L1, ST14, GGCT, RAPH1, SLC39A10, CLDN16, DMD, PLXNB2, PHLDA3, PYCARD, IGSF1, SCG5, CREB3L2, DPP4, RAB34, PRICKLE1, DOCK9, SPATS2, LSR, ARG2, IER5, ABCC3, FOSB, ASPH, TACSTD2, S100A11, NR4A2, ID1, NT5C3B, ATP1A1, BCAM, HSD17B6, CRYAB, DNAJB1, SEMA4D, GCSH, HACD4, RARRES2, NT5C2, LRRFIP1, TSPAN1, LTBP4, ARL4D, RGS2, CYTIP, CAV1, SERPINB9, KIF9, MALL, SLC43A3, AGRN, ANKRD12, SELENBP1, CMTM3, EIF4EBP1, PLPP2, HNRNPM, TRIM22, ELOVL5, TRA2B, BMAL1, KLF9, HACD1, NAPSA, SOCS3, FCGR2A, TSHR, SH3BGRL3, PDE5A, RRAS, TMSB4X, LGALS3, SLC20A2, NAB2, TNFRSF4, DUSP2, ST8SIA4, NBEAL1, ANXA6, ANXA3, C16orf89, TUSC3, ETV1, CPQ, CD96, BHLHE41, FRMD3, TENM1, HSP90B1, INPP5J, TXNDC15, TSC22D1, GPR183, KRT19, PPP1R15A, ST3GAL5, SFTPB, NHERF1, SREBF1, VGLL4, NDUFA5, SLC25A29, ARL4A, NPC2, RPS27L, ENOSF1, TMEM263, PDE4B, SMIM19, CFH, CST7, CFD, RHOBTB3, ERRFI1, ATP13A3, FKBP5, PHYHD1, RBMS3, PRF1, MPZL2, LIPH, NEBL, FAM229B, ADAMTS9, CCL4L2, AFAP1L2, ISG20, LAMB3, DYNC1LI2, CDC27, S100A13, RCN2, VEGFA, SERGEF, ZFYVE21, FBN1, CCND3, HSBP1, ARHGDIB, ITGA2, IL7R, MAPK13, SMARCA1, SNX25, CXCL8, DNAJC3, TNFSF13B, ASAH1, PLD3, CD24, RBM47, ITGAL, CD27, C1orf115, SLC7A2, ZNF91, PLAU, FNBP1, FGL2, CD2, ATP8A1, STRADB, GJA1, SLC26A4, RASGEF1B, KDELR3, CRABP2, SYNE2, TIGIT, TMEM98, GPX3, SLC34A2, CYLD, NINJ1, BORCS7, NTRK2, NRCAM, TMT1B, HECTD1, PTPRF, IFT88, DSC2, SDC1, IGSF6, TIMP1, CD48, PDLIM1, TNIK, TXNIP, CD44, MSR1, MLEC, USP54, KLF6, HSD17B4, ANXA1, SPARC, TCERG1L, PRDM1, ARHGAP36, CHD4, CLN5, HLA-B, PTPN13, HLA-DQB1, GYPC, GIPC1, DCSTAMP, TPO, CD58, CCDC80, CTSS, DAPK2, CITED1, IFITM3, TAGAP, TESC, C1QB, SH3KBP1, CLDN1, IL16, RAB27A, NFKBIA, SOX4, CSRNP1, CLDN7, BIN1, CFAP68, ZMAT3, CDH6, ANK3, IGF2R, MORN2, FCER1G, ARMCX6, C1QA, ANAPC13, RUNX3, CTSA, NT5E, MGP, SIPA1L2, KCNJ2, MDK, DOCK8, ENDOD1, LCN2, SDC4, DUSP6, SLC22A31, ATM, AP1S1, ZBED2, ARHGAP5, IVD, LRRK2, TACC1, PEBP1, DCBLD2, TXNL1, MRPL14, TRIM2, RGS10, SMIM1, STMN1, PPP1R14C, SLC67A1, LGALS1, TPMT, ADK, IQGAP2, MARVELD2, MSN, PLAUR, VASN, NR2F6, ACAP1, FABP5, IGF2BP2, LMO3, MT1X, CHI3L1, GABARAPL1, CRYBG3, SYNGR2, ABLIM1, PTTG1, CCL4, CTSB, RAB8B, EPHX1, HERPUD1, MYO9A, NCOR2, CLU, NR4A1, SERINC2, PNP, ERLIN2, PIM1, MSRB2, PARP4, CHST2, CALR, AGR2, CD8A, TMEM14B, FCGR3A, PNRC1, SLC17A5, GSTM3, NICOL1, LBR, CD247, SDCBP, LCN12, LST1, KLK11, PDIA6, GOLGA4, SLPI, SLC38A2, DSTN, APLP2, GLIPR1, MUC21, SLC38A1, BMP7, CLIC3, DDX17, ID4, GALE, CXXC5, CD3E, EMP2, TCTN1, ALOX5AP, LIMCH1, S100A6, AMD1, TMEM123, ITM2A, P4HA2, TNFRSF12A, RORA, KLF2, TIPARP, IDI1, RXRG, TBC1D10C, ALDH9A1, MTCH1, ECE1, PCP4, ZFP36, SASH1, PGK1, ARMCX3, LRP4, TMEM50B, PPP1R14B, EPS8, SIT1, CCND2, MET, HCFC1R1, GPX4, S100A1, ATP11A, MCFD2, TNFSF10, PHLDA2, ABI3, SPI1, SELPLG, DHRS3, EGR1, MED13, MNDA, MGAT1, SLA, TCF4, LIPG, LONRF2, RHOU, CYBRD1, MCTP2, PRDX1, S100A2, SCPEP1, AREG, ITGA3, MEGF9, FOLR1, ENTPD1, PSD3, MT1F, MAP2, ZNF331, BASP1, OCIAD2, ALDH2, CD320, HPN, RGL3, PAM, SYCE1L, ECM1, PCSK2, SORD, PAX8, LGALS9, ALDH7A1, CTSH, GNLY, BEX2, CTXN1, TNFRSF18, SYNCRIP, DUSP5, PCSK1N, MXRA8, IGFN1, CD109, CKB, CD63, SLC25A23, QPCT, TGFB1, SORBS2, FAM13A, TM4SF1, PRSS23, APOE, SGK1, ZMYND11, ALDH1A1, DUSP4, CHPT1, EPB41L5, TNFAIP8, ELF3, TMT1A, MYADM, ZCCHC12, PMAIP1, DIO2, PSMB8, C1QC, SMS, TRAT1, SH3BP5, RHOH, LY86, TNFRSF1B, PDE8B, SAMD4A, LPCAT2, CD55, RAD23B, HMGA2, DNAJB4, LSP1, TUBA1A, CLTA, ZFP36L2, SYPL1, PPP6R3, PLP2, TLE4, AK1, DDIT4, MAP3K8, ATP2B1, INHBB, CFI, PRR15, SPINT1, PRKACB, CD69, RNASET2, TG, GBP3, NMB, IYD, NELL2, FNDC1, NR3C1, CST6, EPHA4, LTBP2, ICOS, SLIT3, S100A16, FXYD5, PARM1, PYHIN1, GAS6, AGPAT2, KLRB1, MBOAT2, SH2D4A, SLC26A7, NFIA, RTN3, PKN2, CSTPP1, CDKN1A, PTPRC, SDC2, SCEL, RILPL2, TFF3, MACROD2, CCL28, TUBA4A, DAPL1, MANF, IL32, TMSB10, S100A4, EMP3, GABRB2, SERPINA1, ZNF680, DUOXA2, CXCL14, BCL2, KLK10, FLNB, KLF4, ARL4C, IFI44L, TNFAIP3, CLIC1, SYTL3, HSPA5, CD3G, GLIPR2, CCL3L3, IRF8, PDZK1IP1, HEBP1, PERP, MAP3K1, BAX, SPRY1, NRP2, DUSP23, IKZF3, CD151, MGAT4B, XPR1, CD3D, ATF3, JUNB, PXK, VASP, GALNT7, CREM, GDF15, FBXO9, ZMAT1, GIMAP7, SEC11C, BEX4, NUPR1, MFGE8, PDLIM4, RHBDD2, GBP2, SPOCK1, COMMD8, FRMD4B, CCND1, FAM20A, TSC22D3, PPL, CCL5, MYH10, CANX, COL8A1, PROS1, SH2D1A, DDX3X, PARP14, DTX4, IKZF1, MYO6, POR, CAMK2N1, CCNL1, DAB2, ITK, NRIP1, DUSP1
Column: Supplementary_Data7.xlsx-Table_S6-Table_SVI_Genes_intersected

Genes (63): STRADB, ELOVL5, NPC2, ST3GAL5, CD3G, CANX, SCG5, ANXA1, TCF4, PSMB8, CD247, MAP3K1, TUSC3, FRMD3, AK1, FLRT3, FAM107B, GZMM, GOLGA4, NBEAL1, MYADM, GZMK, CREB3L2, MRPL14, RAPH1, PRR15, TUBA4A, NR3C1, CCND2, FBN1, TMT1B, PYHIN1, ASPH, NR4A1, RAB34, TNFRSF12A, CLDN1, ZNF331, TRAT1, DHRS3, DTX4, SIPA1L2, RXRG, CHD4, CSTPP1, KLRB1, NINJ1, HACD4, PLD3, PARP14, SNX22, ZCCHC12, ARL4A, DYNC1LI2, CTSH, CLU, S100A13, FCGR3A, SYNE2, CD63, RPS27L, APOE, SH3KBP1
Column: Supplementary_Data10.xlsx-Table_S9-Table_SIX_TC-associated_genes_in_DEGs_distinguished_utilizing_the_Kaplan-Meier_curves

Paper: PMC11980536
